Paper: PMC6617392 (part 1 of 3)
Gene lists read by software from the paper's tables and supplementary files (Rummagene). Names were converted to human gene symbols, whatever the organism studied; row order is not kept.

Column: main.nxml--Gene; mmc4.xlsx-Mutated_genes-Unnamed_1
Caption: beyond the RAS/RAF pathway. Five genes had each acquired mutations in two PD biopsies (**Table 1**)  Recurrently Mutated Genes in PD BiopsiesFAM120CDSPPPTPN14NBEAFAT3
Genes (5): NBEA, PTPN14, DSPP, FAT3, FAM120C

Column: mmc6.xlsx-Genes_sequenced_in_ctDNA-Table_S5_Targeted_sequencing_of_ctDNA_Related_to_Figure_5
Caption: See also Figures S2, S3, Data S3, and Tables S4 and **S5**  Table S5. Targeted Sequencing of ctDNA, Related to Figure 5
Genes (40): ERCC3, FGFR1, NRAS, EGFR, ERBB3, PTPN14, ATM, ERCC4, CDH1, REV3L, MAPK3, KRAS, ERBB4, FGF10, SMAD4, CTNNB1, APC, FGFR2, DCHS2, PTEN, MAP2K1, BRAF, ERBB2, MAP2K2, B2M, TCF7L2, TP53, FBXW7, MAPK1, TYMS, MET, KIF4B, PIK3CA, RAF1, FANCM, NF1, AMER1, RAD54L, SMAD2, ERCC6

Column: mmc6.xlsx-Interrogated_hotspot_positions-Table_S5_Targeted_sequencing_of_ctDNA_Related_to_Figure_5; mmc6.xlsx-Mutation_calls_and_subclonality-Unnamed_1
Caption: See also Figures S2, S3, Data S3, and Tables S4 and **S5**  Table S5. Targeted Sequencing of ctDNA, Related to Figure 5
Genes (5): EGFR, TP53, KRAS, BRAF, NRAS

Column: mmc5.xlsx-design-Table_S4_Amplicon_sequencing_of_tissue_biopsies_Related_to_Figure_5
Caption: See also Figures S2, S3, Data S3, and **Tables S4**  Table S4. Amplicon Sequencing of Tissue Biopsies, Related to Figure 5
Genes (27): SMAD4, ALK, PTPN14, APC, FGFR1, SMAD2, KRAS, FLT3, KDR, PIK3CA, EGFR, FGFR3, IGF1R, NF1, NRAS, BRAF, CDH23, DCHS2, ERBB3, FBXW7, MAP2K1, KIT, TCF7L2, PTEN, RELN, ROS1, TP53

Column: mmc5.xlsx-calls-Unnamed_9
Caption: See also Figures S2, S3, Data S3, and **Tables S4**  Table S4. Amplicon Sequencing of Tissue Biopsies, Related to Figure 5
Genes (18): KDR, FLT3, APC, PTPN14, KRAS, FGFR1, SMAD4, PIK3CA, TP53, CDH23, TCF7L2, FBXW7, ALK, KIT, EGFR, FGFR3, SMAD2, IGF1R

Column: mmc3.xlsx-C1003-Unnamed_1
Caption: biopsies failed in 5 cases, leaving 35 for study (Figure 1A; Tables S1 and **S2**)  Table S2. Somatic Mutations Identified for Each Patient, Related to Figure 1
Genes (80): PALD1, TP53, H2AX, FLG, VPS35, WDR17, SCN5A, CD109, MADD, AP3B1, DLG2, RNF213, TSHZ2, PCDH10, SYNRG, FERRY3, BNC1, SNX16, DSCAML1, FAT4, TET1, ZNF324, ZNF835, AUTS2, COX16, IQCN, INPP5A, SPTY2D1, MYO5A, ADORA2A, SIM1, JAKMIP3, TTN, PLXND1, BCL9, CLUH, SPATA2, SLC45A4, L3MBTL3, HRH2, FRMD3, IFT122, LRRC63, KCNK13, ARPP19, PSG3, SLITRK5, RGSL1, C19orf44, AGO3, KIR3DL2, DMD, SYNE1, ELFN1, KRT27, NAV2, MEX3C, VEGFC, ZCCHC14, ATP11A, DUSP9, ADAMTS10, PBXIP1, FPR3, RIOK1, TIMD4, RFPL2, RIMS1, SMUG1, CD101, MMP16, ADAMTS14, MMS22L, PCM1, SALL3, PCDHGB2, ERC2, SESN1, TBC1D31, ZCWPW1

Column: mmc3.xlsx-C1004-Unnamed_1
Caption: biopsies failed in 5 cases, leaving 35 for study (Figure 1A; Tables S1 and **S2**)  Table S2. Somatic Mutations Identified for Each Patient, Related to Figure 1
Genes (307): OR4D11, GZMK, ST6GALNAC5, GABBR2, GRK7, ATP12A, HSP90B1, MBD1, FASTKD5, CHST15, KRT7, ANK2, GMEB2, LARP1B, NCAM1, MX2, NHSL1, ZNF407, RYR2, ALPG, CYP2E1, PXDN, ITIH1, MID2, IL1RAPL1, LPIN3, MNDA, COL5A3, AARS2, ZFHX4, ZNF565, MADD, JADE1, STON1, PCDHB1, TMEM18, TP53, PRPH, HS6ST3, METTL22, ZC3H18, ZGRF1, KLHL30, SDR42E1, MFSD1, LIMS2, CYP26C1, LRFN2, CSMD1, SEL1L3, RBM18, ZMIZ1, PARVG, MATK, RIMS1, HOXA1, ADCY8, TSTD2, MYT1L, MEGF8, CCDC141, PPFIA1, BLTP2, BTRC, HEATR9, SETX, RBM15B, NHSL2, DENND6B, RPH3A, NEFM, NT5C3B, RNF17, CPA3, CPSF1, KCND3, RGSL1, GIGYF1, GRM6, ADGB, ELP1, BICRA, AMPD1, INSRR, TBX18, GANAB, GRM3, NEUROD6, KRT12, HCN1, C1QTNF5, CACNA1E, TRIM60, SPAG1, TRA2A, EML1, NR2C2, MBIP, FRMD4A, IFNE, ZYG11A, ATG2B, SERPINA4, NRXN1, VPS13B, R3HDM4, MED13, SH3GL2, ZNF138, ERICH6B, OR6B3, KLHDC7A, EGR3, HBE1, KEL, NMBR, CABP4, IMPDH1, PKHD1L1, ZNF641, ANO5, PPP1R1C, ARHGEF33, SGCE, KMT2A, PPP1R14A, MINAR1, KLF8, RPL37A, TBL3, JAZF1, PSME4, TENM1, ZIK1, FAT4, YY1AP1, SRRM5, EYS, VPS45, LRTM3, GBE1, NCOA6, HECW1, BCAR1, A3GALT2, JMJD1C, IFT52, IL7R, NCKAP5L, GATA4, PCDHB8, UNC5C, CRX, TIMP4, ASPM, PCDHGB1, BAX, HAPLN4, TJP1, SPTLC2, AFF3, NAV3, CD109, CENPE, PLCE1, TTN, REXO1, PCDHGB6, ZNF229, TFCP2L1, CRYBG3, LRP1B, SLK, FOXP1, MMRN1, HNRNPM, ASCC1, DNAH2, KIF2B, DIAPH1, ITGA2, TECR, PNPLA6, ATP1A2, ADAMTS17, MYOM2, GRB7, ALPK1, CSMD3, ZNF853, SEPTIN6, IZUMO4, TRIM3, CNTN1, CLTCL1, FAM91A1, DSCAM, ATP2B4, FAM13B, EDNRB, ADGRL3, MTMR12, LIPF, PCDHA9, ZNF804B, SMARCA1, ANKRD30A, SLC36A1, DYNLRB2, SP4, CLDN8, APC, AP5Z1, CACNG7, C16orf86, MYO16, GNAO1, PCDH17, OR10J5, GFOD1, NRP2, FAM47C, OR13F1, PPP1R1B, ATP8B2, COL6A2, BRIP1, FOXI2, ABCA7, NTMT2, NCOA4, ZNF382, IGSF9B, AHNAK2, CACNG5, RNF150, INTS12, GRM7, DNAH17, ZNF546, CLK3, INTS13, VCAN, PRDM4, OTP, TBX22, MAP3K20, CELF2, RELN, PIAS4, NLRP4, ANXA5, COL6A3, PLCZ1, METTL6, RUNDC3B, SYNPO, MICU3, SRL, HMGN1, OR2T2, H4C5, ASPH, PSCA, RMI1, CCDC8, FUCA1, EVI5L, TMEM63C, COL1A1, PRSS37, PTPRN, ZNF215, ROS1, KCNMB2, CD209, FANCD2, SPHKAP, GRIA4, ADAMTS1, HUNK, CREBRF, PCDHB15, BOC, SLC36A3, WDR38, ASTN2, TENM3, ZNRF3, PRSS38, OR8K1, HRG, FBN3, ZNF257, CUL4A, ELOVL4, GSE1, MKI67, PARP15, MCF2L, TM9SF2, AKAP9, LYZL4, KCNG1, PSMD11, CIDEA, DNAH12

Column: mmc3.xlsx-C1005-Unnamed_1
Caption: biopsies failed in 5 cases, leaving 35 for study (Figure 1A; Tables S1 and **S2**)  Table S2. Somatic Mutations Identified for Each Patient, Related to Figure 1
Genes (265): LSR, MGAT4B, RAB11FIP2, GP6, CACNG7, SPSB3, CADM1, PLEKHM3, USP9X, DGLUCY, TST, TEKTL1, STARD8, CA3, HRNR, MUC5B, LAPTM5, WRN, ALG13, GLDC, PLPPR4, ZBTB7B, ZNF275, ZNF670, PLD5, TBC1D8B, NAIP, MEGF11, EIF2B4, OR51E2, DMD, ABCA12, ZNF737, RBM26, IGSF9B, DOCK4, NDRG2, PCDHA12, AHNAK2, LILRA2, PTPN6, COL6A1, EVX2, SLC40A1, SCN11A, PRB3, SSH1, MPDZ, OR51S1, USP45, HOXA10, CDC20B, KRI1, CLCA4, MARF1, SMARCA4, ZNF337, MRPS17, NALF2, TASOR, NIT2, FBLIM1, UTP4, DUSP22, PLEKHF1, OR13C5, LRRK1, GEMIN8, OGFR, ZNF493, SBF1, KCTD16, NEUROD4, GALNT18, TNPO3, SAMD9L, CTSS, LPAR2, PRCC, EXOC8, ARMCX6, WWC1, PCDH15, NAAA, ARHGAP36, ZP4, ZNF117, SPATA31F1, OPRD1, CMYA5, DYNC1H1, FLG, IL12RB1, SOX17, PNLIPRP1, CNTNAP4, ACSL1, PRDM15, TSPYL2, EDC3, MYOM2, PLCL1, ZCWPW2, TRERF1, NUP93, RAG2, ZNF678, EFHC2, FTMT, HYDIN, DPM1, GLI3, NRG4, ATXN7, FIGNL1, CASP5, ATP13A5, WDR64, MAGI2, NEXMIF, IGFN1, REXO4, ADAMTS5, DLC1, SYNE1, ARMCX2, MYO5A, LRRC63, KRAS, GPR158, INPP5F, CAPN14, DNAH8, LTO1, AMER3, NFIB, ITIH6, FASN, APBB3, NR3C2, RUFY4, EQTN, ENPEP, NALF1, ME2, MUC4, TMPO, TMEM151A, DOLK, TLE4, SPAG6, ZNF519, GLG1, DCLRE1B, SHROOM2, SLFN12L, CACNA1E, KLF5, CCDC144A, TENT5D, IL1RAPL1, FAM184A, VBP1, LRTM3, FREM2, FCGR2B, MPPED2, SLC16A7, MED13L, GPIHBP1, PCNX3, ADGRF1, SPN, NRP1, FRY, SOX11, TDRD6, POTEF, KDM5C, TMIGD2, GMPS, RHOT1, ATXN7L3B, LRP2, SCN10A, PRSS3, MTTP, KLHL15, SALL1, MUC16, EIF2AK4, EXD2, ERICH6, DELE1, FLNA, UAP1, OR5W2, ZDHHC14, TDRD9, ANK3, ROBO1, TOX, TTC24, ZNF837, PPAN, H2BC5, PCDH10, CSRP1, QRFPR, EGFR, RNF17, ASNSD1, NETO1, ARID4B, WDFY4, TAS2R40, GNL3L, FAM135A, NIPAL2, ROBO3, CEL, LIPF, CABP5, TSNAXIP1, POU3F3, SCAF1, PPP1R3G, NR4A2, CNTN1, ENOX2, ARHGAP4, ACACA, VEGFC, ZNF257, BSCL2, MAP2, MORC4, EPHA10, ABCG4, COLGALT2, SYT3, ZNF729, PON2, PAX3, TBCE, APAF1, RBAK, BCL3, KPNA1, RNF111, USP19, TFDP2, PPP2R2B, TP53, SYTL3, ZNF721, COL21A1, DUOX2, ACTR8, WDR7, INHBB, NSMAF, RFPL4B, HEMGN, BLM

Column: mmc3.xlsx-C1006-Unnamed_1
Caption: biopsies failed in 5 cases, leaving 35 for study (Figure 1A; Tables S1 and **S2**)  Table S2. Somatic Mutations Identified for Each Patient, Related to Figure 1
Genes (143): ANO3, DNAH3, APC, TRPC1, TP53, SWT1, PXDNL, KCNMB1, KDM6A, PLXND1, PCDHA4, EPHA6, OTOF, FBXW7, ZNF497, HROB, OBSCN, KCNQ3, AMOTL1, VSIG1, CCDC7, CD300LG, MPEG1, RSPO1, P2RX7, APBA1, PLEC, SEC24D, HTR5A, JMJD1C, CD93, ARNT2, BRINP3, C18orf54, NTM, RP1L1, EXOC4, YTHDC2, USP9X, SYNE1, KCNA5, ZNF770, ZZEF1, A2ML1, NELL1, MYEF2, DOCK11, UPRT, LAIR2, CNGA4, OR5AU1, SIM1, PDE8B, TMEM132C, DHRS9, CFAP44, GRM7, DPYD, HDGFL1, PCDHGA11, PCDHA10, AMPD3, BCORL1, SCIN, CFAP92, KCNH2, SRMS, SKIC3, PLXNB2, ZRANB1, ZNF136, CD109, TDRD15, TENM2, CYP2C19, ESCO2, AHRR, ISYNA1, HHIP, OR5D14, HOXC6, SRF, MLF1, B4GALT5, PTGS2, FGA, FAM53A, SPAG9, ADGRG6, KLHL40, ZNF616, RELN, ADAM18, PCDHA6, UNC5C, OR51V1, WWC3, STARD8, CT47B1, TACC3, DIMT1, C1QTNF2, RIOK1, XKR5, CACNA1E, SPATA31H1, UBA6, SESN2, RRAGA, UPF2, ABCB7, ARSL, ARHGAP24, SEC13, NR3C2, CYP7B1, PYHIN1, HNMT, BCL9L, CSMD1, CYP2D6, EDNRA, GON4L, COL6A5, ADGRG3, RBM12B, SIGLECL1, NXF2B, PCDHB1, DNAH1, GPCPD1, FLNA, ZNF99, COL6A2, NRXN1, NWD1, L3MBTL1, TFEC, HCN1, COL4A5, NR2F1, TENM1, MAGEC3

Column: mmc3.xlsx-C1007-Unnamed_1
Caption: biopsies failed in 5 cases, leaving 35 for study (Figure 1A; Tables S1 and **S2**)  Table S2. Somatic Mutations Identified for Each Patient, Related to Figure 1
Genes (279): DSCAML1, TIGD2, TDRD6, FPR2, VCAN, EXOC3L4, PCDHA3, LMF1, DKK2, ABCA13, IL6R, EPHA5, ASCC3, CEMIP, PRSS54, LRRIQ1, ACSS2, GRIK2, ADGRF5, ZDHHC2, HECTD4, COL6A2, TLR8, ST14, DNAH6, OTOGL, RAB44, OR52E2, PCNX3, LYNX1, CAMKV, XRCC4, RBP3, PPP1R36, HPCAL1, DSP, SCN2A, S1PR5, ZNF629, GPR101, TPD52L3, NCKAP1, ZNF226, ZNF653, HUWE1, FRY, EPHA7, MYOCD, PPFIBP1, NDST2, MYO9A, NBEA, ACTBL2, PCDH17, H4C1, RNF38, ZNF431, AUTS2, COL14A1, CHSY1, MYPN, PYGO2, WSCD2, PACSIN3, PAEP, KCTD16, FOXRED2, CREBBP, ZNF615, SLC26A8, FAP, SPNS3, IFIT5, CTNNA2, PLEK2, IFNA4, DLG2, SLC5A8, NLRP12, MUC5B, IQGAP3, POSTN, SEMA7A, OBSCN, ALDOC, NPFFR2, C1orf116, CD44, PTCD1, USP34, SMC1B, FLRT2, SNRK, GPR88, ZNF536, IPO13, SLCO1C1, PPP2R3C, FAT4, CWC27, PYGL, NKX2-6, BSN, FCGBP, MUC16, OR2L2, CYP2F1, IYD, UMOD, TOPORS, ARHGAP22, MYH15, KIT, INHBA, GCNT2, CFAP221, OGFOD2, TBC1D10B, CASD1, OR5F1, REN, ANXA1, COL6A3, NEMF, TRPS1, EEF1G, WDR25, ACAN, MAGED2, MARCHF10, CCDC63, KCNG1, PADI2, SFTPB, STARD9, BMPR1B, FAM161B, VEGFC, NKAIN2, AHCTF1, FLG, CCDC22, PHYH, ZSCAN10, ASTN1, ZNF626, TEAD2, ERCC2, CDH6, CBLB, CLP1, SRD5A1, TP53, MIOX, COL7A1, NFATC1, HABP2, TNR, PCDHGA12, DENND2B, NPTX1, ANO6, PNKD, SLCO6A1, DSE, TRIM74, TTYH2, TMOD4, POFUT2, H1-1, FBXW10, GABRG3, DEF6, OR56A3, IL18R1, SLC67A1, PCDHGA5, MTTP, SEC11C, SPRY4, SPAM1, ZNF668, PRKCE, KCNU1, TSPYL5, ZNF219, ADAMTS2, NCOA1, ZNF415, KCNH7, TRMT11, NAT16, CNNM1, GABRQ, RIMBP2, FGFR1, NFKBIB, PIK3R5, ECE2, GLI3, NPLOC4, GUCY1B1, ATP4A, PITX2, ZCCHC4, MEI1, IKZF1, CSMD1, APC, SACK1H, ARHGEF17, ZBTB48, MCRS1, COL18A1, TEC, DLX6, SPOCD1, BRWD3, NLRP4, LAMA4, VTN, ANKRD60, ZNF850, ABCA7, DGKD, NET1, GOLGA6L2, GRM1, CNTNAP1, VPS13B, PILRB, CFAP44, ITGA2B, ZW10, ZNF469, TECR, PCDHB5, DYNC2H1, ITIH6, FYN, FBP2, AJAP1, LRRC74B, FAM180A, DSPP, SRCAP, LRRC28, RBM28, STRN4, STARD8, CHRFAM7A, CRYBG2, LIPM, HELT, DMXL1, SPTBN1, PCSK9, UXS1, ATP7A, DNAJC27, AHNAK2, PLG, DNAH3, H3-3A, XIRP2, POLR3A, EFHD2, PDIA2, SLITRK5, BLTP2, OR2G2, AHR, RGS7BP, CCSER2, PCDHGA10, ATP8A1, ZNF517, RBL1, WASF3

Column: mmc3.xlsx-C1011-Unnamed_1
Caption: biopsies failed in 5 cases, leaving 35 for study (Figure 1A; Tables S1 and **S2**)  Table S2. Somatic Mutations Identified for Each Patient, Related to Figure 1
Genes (162): APOB, ISLR2, ARID2, CSPG4, FES, ZNF33A, FARSB, POTEC, STRA6, MAGEB1, BBS9, CDH2, MPP2, AXDND1, RFX3, EIF4G1, TMEM145, ARMCX5-GPRASP2, ZNF425, ADAMTS16, CC2D1A, NR4A1, TMEM132B, STARD6, COL5A3, FHOD3, PTPN13, JAKMIP1, PIK3CA, MUC16, MGAM2, CDH12, PTEN, CSNK1G2, ZMYM2, KRAS, MATCAP1, SIDT2, NYAP2, PCBP2, PCDHGA5, FBN1, PCDHB6, MYO16, OR6C65, XIRP2, CNTROB, GFAP, AOX1, TNR, USP31, ZNF837, ETFDH, FAM221B, RYR3, CFAP210, NR5A2, SF3B1, SLITRK3, GPR150, USP9X, CC2D2A, NRIP1, GRIN2A, OR13H1, TBK1, RAB6C, TRIM2, RSPH4A, SLC6A12, SLC25A37, RTL10, VRTN, CSMD1, LRP1B, AIPL1, GDF7, FBN3, PIEZO1, CHFR, ZNF711, LCE1F, ITPR3, FGD5, ANKRD34B, SGSH, FREM3, RPA1, TMEM45A, HNRNPAB, CWF19L2, TACR3, TOGARAM2, KIF12, FMN1, SLC14A2, MAK, WDR17, CSK, TAS1R1, ATP6V0D1, ADAMTSL3, TFCP2L1, SLC35E1, ADRA2C, TRPM4, CLEC4G, ALDOB, DBP, NAV2, EBF1, COX4I1, PANK2, FAM47B, KIF3A, DLEC1, CTBP1, NKAPL, TTN, FANCM, DSCAML1, NIM1K, ADGRB3, KIAA1549L, S1PR4, OBSCN, WDR33, GJA3, SLC17A2, THBD, JDP2, CD6, SCN1A, NGFR, OR1B1, ZNFX1, LAMC3, BLTP1, TRIT1, DNASE1L2, BRAF, MORF4L1, LAMB4, L3MBTL1, RC3H1, ARHGAP40, FOXG1, SMAD4, ZFHX4, GLP2R, PCDHB16, GATA6, PGAP6, PIK3C2G, PCDHGA8, SH2D4B, GCN1, ITGA9, APC, PGS1, PCDH11X, MYLK

Column: mmc3.xlsx-C1013-Unnamed_1
Caption: biopsies failed in 5 cases, leaving 35 for study (Figure 1A; Tables S1 and **S2**)  Table S2. Somatic Mutations Identified for Each Patient, Related to Figure 1
Genes (1989): OPTC, RAPGEF2, TLL1, WAC, VRK1, PDE1B, WFS1, SATB2, GIT2, RELN, C10orf71, PELI3, CHERP, FOXJ2, RRN3, VMP1, EPPK1, GPR32, TREML4, SLC35F4, ZNF592, DCAF17, DOCK4, NHSL3, ADCY2, BSG, IFI44, GOPC, LCP2, KCMF1, ECI1, SMC6, ZNF546, TAFA1, CDH22, IL13RA2, GPRC5B, ERV3-1, LCE2A, CCNB3, PTPRD, GPR158, NFATC2, KLHL40, JDP2, WDR86, FBXL5, ZKSCAN7, SUGP2, CFTR, NLRP13, SPRY4, NEMF, LRRC45, ZNF292, GPHN, ZNF341, GPR171, ADAMTS17, CHD5, RCOR1, FICD, GCN1, ASIC5, MTMR4, HELLS, ITGAM, UBA2, RBM39, CCDC186, ADRB3, OBSCN, RNF130, PROX2, SMARCC1, SPATA31A6, ANKRD9, LRFN4, IFNAR2, WDFY3, SEL1L2, PLIN4, PROS1, ARSA, IRX1, NUP93, PXDNL, XPOT, NEK11, ENTPD2, AHNAK, CDK5R2, ZFYVE16, CCDC63, SRP14, AARD, DZIP3, BRCA1, EIF4G1, ZNF696, RCE1, CBX4, RNF138, FOXM1, KLF4, MASP1, BTBD3, SLC6A19, NIM1K, EML5, C5orf47, TRIM64B, ACACB, GLIPR1, ZNF469, PRKCA, SH3RF1, GLCE, SLC35D1, AIP, LOXL3, DUSP12, EIF4E2, PAX6, ABHD8, RASGRP3, ABHD18, KRT27, EIF2AK4, SKOR1, VWA5B2, ABCB1, KIF15, MLNR, GALNT1, ABCB9, AFAP1L2, AHCTF1, PRMT9, ABCA6, SP100, AKAP3, SDK2, OPN1MW2, SOX7, BCL3, ADAM19, RETREG1, DDX50, SLCO6A1, RAD51C, CDH7, LYST, JMJD4, PCDHA10, ANO2, BMPER, GSK3A, KLHL4, ODAD3, CFAP65, KCND1, DLEC1, CARM1, SPMIP10, PNPLA3, CCAR2, IKBKB, AMPH, CASP5, FREM3, SIGIRR, ZNF93, SH3PXD2B, ZNRF3, ZNF470, WDR3, NBEAL2, PLOD1, AFF2, MYO9B, MYOM2, USH1C, PHGR1, FOXR1, GSE1, GGN, PEX16, STRC, CDKN2C, TMEM131, SLC25A41, TOM1L2, KIF26B, EXT2, CHPF2, GPR148, VWA3A, PCF11, EPHA5, URGCP, RNF17, EHBP1L1, TSNAXIP1, ZNF37A, UNC13C, DMRTA1, CHRM4, WIPF3, ZNF862, OR52K1, DYTN, AMT, NT5C, TLN2, SLC41A2, MAPK10, GPD1, AKAP1, MACF1, SPATA18, C1QTNF8, SALL3, BEND3, CCER2, ADAM33, CD164L2, HERC2, MYO18B, KBTBD7, SNX7, TENM1, RDH8, IZUMO2, CCAR1, ZNF506, MAST1, FA2H, EIF4A2, TTN, NKTR, SMPD1, TNFSF18, GTF3C1, NPHP4, CTNNA1, ZNF653, MYCBPAP, ROR1, NYAP1, MMP1, GRHL3, CD1D, KCNJ9, SLC38A3, MYH11, MBTPS1, BEGAIN, RERE, MYLK3, PARP14, GIGYF1, TEKT3, OR1L4, KIFAP3, LBX2, VEPH1, CARS1, B3GALT6, NPHP3, FSAF1, RGS12, SETDB1, CACNA1D, HOXB3, ZNF322, CNTNAP5, RGS9BP, FAM171A1, KNG1, NRP2, ZSWIM8, ADAMTS2, USP38, FLG, TRIO, CARS2, ALKAL1, ANKHD1-EIF4EBP3, COBL, CCDC175, STEAP2, POLQ, PIK3R1, CDC34, RBM5, EFNA3, ROCK1, TAGLN3, C19orf44, CD109, LNX1, LRRC42, CSNK1G2, SACK1E, LPA, FAM13A, MARCHF4, MAN2A2, MED26, DOCK2, HTT, IARS1, AXIN2, RIC3, URB2, ZNF563, UNC13D, LARP4B, ADAM23, CRACDL, SYNE2, SLC67A1, DNAAF5, UNC13A, CCN5, NIPSNAP2, TVP23A, RAPGEFL1, TMEM125, HRC, TES, ZNF836, BEAN1, COQ8A, SH2B1, SSTR1, CPD, MKNK1, C2orf81, LUZP1, OIT3, HOXC12, COL18A1, ZNF668, TRIM25, DOCK8, SEC63, TTLL7, PSMD13, PARP11, OSMR, RBFOX1, CELF5, ANLN, KLHL29, MTHFD1L, CUL2, WNT16, GAN, GTF2H3, GBP4, SELE, SLC9A3, BCOR, PREX2, RGS3, TMEM267, FCGR3B, ALPK1, NPTX1, TNFSF11, HNF1A, FANCM, ZSWIM2, PNMA8B, SOCS7, TPCN2, ZNF433, CLIP3, ANKRD34A, SENP6, ADORA3, TACSTD2, PTTG2, PCARE, MACC1, TOGARAM1, LPXN, LIN54, HPS6, DACH1, CCDC171, UBN1, ADGRF5, MYO3A, DHX37, RAG1, ATP6V0A1, NMNAT3, PDCL2, OCIAD2, PAXX, ARMH4, TPH2, POGZ, IQSEC2, F2, IL7R, OPRPN, SCARA3, MPV17L2, CLCN6, COL16A1, ATP2A1, ANKRD44, APBA3, SYT15, ACADSB, ABCC8, SEMA3E, CCT5, MRPL10, IRAG1, OR5W2, XKR5, SEC11A, PPIL1, CCDC40, ACVR2A, LRP1B, MSL2, PCDHB1, AMPD2, STON2, SNRPD3, ZSWIM5, TAS2R42, CYGB, TSLIG3A, LUC7L2, LAPTM4A, PCDHGA11, TAOK1, GLI2, ANAPC2, GBX1, USP32, PLB1, NRXN2, ATF5, AFF1, CLEC12B, SPINK5, TENM4, TTLL2, DUSP10, PPP1R3G, RSBN1, COL5A1, ELP2, DAAM1, LRCOL1, GJC1, KANK1, ZPR1, GPR18, NUP153, UBE2Q1, B4GALT5, CCDC66, RC3H2, MCMBP, SYT14, PLK2, SGK3, HACL2, DHX36, CIT, PCDHGA3, TENM2, NIBAN2, H4C9, TOM1L1, CAMSAP3, ADAMTS7, LRFN1, OR5D13, ZNF574, KCTD16, DNMT3L, TECTA, DMD, DMRTA2, CDK5RAP2, ANGPTL1, SFI1, MRPS21, SYNPO2L, MLH1, CACHD1, RNASEH2C, CCDC181, C3orf38, AMPD1, COL12A1, CSTF2T, RSPH4A, VEGFC, RAD52, SCN1A, SETD5, MKS1, POP4, CSPP1, BSN, ZNF283, BIN2, PKDREJ, PIEZO2, GDF7, SVEP1, CDKN2A, SI, ZNF839, OR6C68, CORO1B, KLHDC7B, PLCE1, PARP2, VEZF1, AGAP1, RIC8B, YWHAG, GMNC, MUC6, PHOX2B, TTLL11, KEAP1, MFAP5, ATXN7, TM9SF2, NREP, SLC6A5, RASL10B, POLR2A, ZNF18, PSME4, FKBP8, PDE4DIP, NLRP10, SRRM4, GALNT8, ABCB4, UTP23, PPIH, VPS13C, RIPOR3, CLCN7, DCDC2, OGA, PDLIM3, TGFB2, ARHGAP23, OR56B4, FARS2, ZNF835, PCDHGA12, NCAM1, RHCG, ARHGEF11, LRRK2, ELFN2, SCLY, ATOH1, MAGEE2, NPTX2, CSRNP3, CIITA, SAFB, RBMS2, SETD7, DOCK6, LDHA, PEBP1, SLC45A1, HEATR4, ICA1L, KCNMA1, SPATA17, GNAI1, MTG2, NALF1, ELOB, TPRN, CACNG3, SCRIB, ABHD6, TAS2R30, CSMD1, TRIM17, PLEC, NIPBL, MED16, TRIM9, SOX5, MMACHC, ZNF672, ZNF417, TIMD4, NFASC, SLC25A2, TTK, SAMD10, LLGL2, GREB1L, MMEL1, BCL11B, THOC5, GPAT2, MYH2, BICDL2, ANTKMT, SLC35F3, CDH10, ACLY, CCDC160, SIX2, UTRN, SCN4A, CARMIL2, DAB2IP, NANOS1, DGKD, IBA57, RAB27A, ABCA2, C19orf18, MOCOS, HES6, PTPRN2, TECPR1, WFIKKN1, CRABP1, C5orf52, ZNF263, ECSIT, GLIS3, MYH1, LOX, S100A12, TBX2, IFIT5, DLG5, TRIP10, AGGF1, WDR72, SEMA4F, EYS, KRT74, CIRBP, SLTM, RPGRIP1L, DIP2A, CELSR2, NTPCR, FNTB, TMEM185B, CDK11B, IFT22, C18orf21, TBC1D30, ADAM18, MID1, PON3, ELAVL3, TRABD2B, SMARCA2, FER1L5, LAMA2, SYTL1, NLRP4, PCLO, TRPM3, KRI1, SPOPL, POLE, ATP11C, LIPE, SNRNP70, TGFB1, CBLB, CLUH, ADAMTS5, MFSD6L, EXOC4, GABRQ, RC3H1, RD3, IRF5, SOWAHB, LRIG1, USP10, HELZ2, MYPOP, PLCZ1, IQSEC1, MRGBP, PCBP4, SLCO4A1, TXLNA, HOXD12, TP53, APC, ULK1, PBK, REV3L, TLE2, C2orf42, ANKRD12, SGK2, MPHOSPH10, ACSL5, PLPPR3, NKX1-2, CCDC73, CDH23, DNAAF9, ADCY8, FGF2, ARHGEF40, MCTP1, BCL10, ATP6V1B1, SIPA1L3, GLI1, BCR, EEIG2, PDGFD, RHPN1, TUBA1A, ZNF865, MAGEL2, ADGRG7, CARMIL3, MROH9, C6orf118, SAMTOR, SNRNP200, CCDC7, NLRP9, MAN2C1, VWF, ZSCAN21, PDCD6IP, CYP51A1, CREB3L4, ADARB2, SKA3, IDO1, ZNF761, GGT5, DAZAP2, KCTD11, OLIG3, GSC2, ATP6V0A4, CHRNB2, MINAR1, CTSF, RNF186, MARCKSL1, TMIGD2, CRACD, ERP44, FHAD1, OAS2, CFAP47, TSLIG3B, STUB1, WDR91, DSG3, AHRR, FZD7, ADGRG5, WDTC1, KPLCE, SYNRG, DNAH6, COL6A1, KCNK2, SLITRK4, SNRPC, C1QTNF12, BNC1, RNF170, PCDHGA10, GNAL, ASB6, ATOSB, CORO1A, LAMA5, CYP11B2, RILPL1, SERPINI2, UCP1, PCNT, TBC1D31, GLT8D1, RNF146, PLCB4, DMRT2, ZFHX4, TLL2, LAMA4, DRD2, PPFIA2, NBAS, SASH1, PTPRK, MYCBP2, RNF34, JUN, MST1R, LRGUK, AOX1, MED12L, VIM, WDR19, IGSF21, SLMAP, DGAT1, RAB3IL1, POLG, PRMT8, NXPH4, BARX1, TTYH2, LRIT1, SLC35G2, COL4A3, PCDHA9, RITA1, ERCC2, TNRC6B, COL17A1, DGKZ, PADI2, MCEE, KIF24, DLGAP5, LDB2, OBSL1, BKGD, ISLR2, SLC25A40, CLIP4, PPP1R13L, CFHR4, PRMT7, NIP7, PLAAT4, SLC4A3, GPAM, FPGT-TNNI3K, POM121C, PPP2R2C, MTO1, EDNRB, HSPBP1, KNTC1, STK40, ITGA9, TANC2, TMEM131L, FRMPD2, TET3, MRGPRX4, SRM, CUX2, POU2F3, ACTR3C, SLC19A1, APOBEC3F, SCAND1, ZBTB7B, PCSK4, ARVCF, ZFHX3, RRM2, SIN3B, NAF1, NSD1, ADAMTS8, CRK, BEST3, NFIA, P4HA2, VGLL2, MSH6, RIF1, SLC41A3, ZSCAN25, FAT3, KLHL23, FOLH1, HNRNPL, ATOH8, ARHGAP20, BLTP1, PDZRN4, PPARGC1B, SH3GL1, AHCY, KMT5C, ESS2, HEY2, ZNF607, SYNE1, PCDH15, PDK4, EHD4, SCAF1, TSC1, ITGB4, PIWIL2, AQP5, MATN4, DYNLT5, KRT7, PUF60, TIGD7, F11, PLXDC2, PROB1, SH2B3, MAU2, CDC50A, ELK4, MYBBP1A, LRRC55, IFT46, FYB1, FLT4, TG, TRPM2, ADAMTS13, GRIN2A, NLRP6, PCDHGB3, CACNA1S, LILRB4, GSTK1, DRD1, NUBPL, UFSP2, OR2A25, CTNND2, WASF3, NPC1, SLC16A7, GDF11, APOA5, ADSS1, KIAA1217, BHLHE22, BRIP1, AJM1, NPHS1, SLC25A17, PCDH8, GPAA1, UCK1, SUGP1, LTN1, NR2C1, TTC3, CPNE4, RASGEF1B, PARP3, DDX54, SCNN1B, TIAM2, ICE1, DNAH17, DUS1L, NFAM1, PLEK, SPACA1, CDHR4, PRPF8, DAZAP1, GPR149, LRRC4B, ZC3H18, SYNPO2, NISCH, C5, YES1, PLCB3, KCNT1, ARHGEF2, WIPF2, PLCH2, PRUNE2, CA7, IKZF4, CEP78, ENPP2, CHSY3, ARHGEF33, IGFBPL1, EXOC3L1, RPE65, TUBB3, MIS18BP1, IKBIP, PODNL1, FAM186A, IFIT3, SH3RF2, WSCD1, ZNF680, ROBO2, PNCK, NAV2, PPM1D, OR1E1, TLR9, ZMYND15, HIC2, DSCAM, MCF2L, MAP3K4, DYNLT4, ZFP37, INCENP, LHX4, MN1, MORC2, TMEM132C, BCAP29, EBPL, BCL2, IL21, PLXND1, SCG5, LMNB2, DOCK3, SORBS3, TSTD1, FOSB, SLC12A5, ACBD4, UTP4, RAB34, CHST5, RIMS1, GRK6, SLC49A3, L1CAM, CDC14A, FRMD8, STAU2, ZMYM3, FRY, RERG, BLTP2, MTUS1, LOXHD1, ADAMTS15, CPS1, ADNP, SEMA3A, RNF144B, DENND3, KATNB1, TGM6, ZNF22, WDFY4, RIPOR1, NDUFS6, IQGAP1, RYR3, DCAF1, PRKD1, RHOT2, SPATS1, GTPBP10, TXNDC12, PDPR, HHATL, GASK1B, SLC7A11, PLIN1, FAT1, PTPRU, TBC1D24, CNBD1, LYZL2, NUP188, PTRH1, ENPP4, MAGEH1, EEF1G, CENPF, NDST4, RBM14, PRMT2IP, GRAMD2A, NEUROD2, HIVEP3, SETD1A, NWD1, TICRR, CD4, ZNF831, SNTG1, ZAP70, FAM174C, EPHA1, COL6A5, NAA15, NRIP1, RP1, CCER1, NRK, DNAH3, PLEKHG4, GANAB, PRC1, PTPN12, LARP1, CCDC137, NPC1L1, AMBN, MYH10, AQP6, MEGF8, GOLT1A, USE1, FITM1, CXCL14, PCDHAC1, COCH, GPR4, TXLNB, PDILT, CHST8, MYBPC3, GBP7, MAN2A1, ELFN1, KIAA0825, TRIM21, LAMP1, RUVBL2, SLCO1B1, AMN, CACNA1H, AIRE, AUNIP, KIDINS220, SQSTM1, SERPINB4, CWC22, TRIM51, MXRA5, RADX, ACTR10, DYRK1B, PDS5B, SS18L1, OSBPL1A, IPO4, KMT2B, RECQL, CAMTA1, GZMH, GOLGB1, WNK2, RNF214, S1PR4, MAPDA, SLC1A5, AGPAT4, MTCL2, NAALADL1, IGHMBP2, SIPA1L1, MYADML2, CYB5D1, GOLIM4, FBXO43, ZNF598, RNF112, PTPN21, WDR41, GPR6, PFKP, VIRMA, FOXI1, AR, SAFB2, GALNT18, ZNF681, DPYSL5, NDUFB7, ART1, DPP10, PITX3, DMRT3, CHD3, CUL9, KRT8, USH2A, USP31, XKR8, ACTG2, SLAMF1, ZER1, EXTL3, PTPN3, OTOG, OR1A2, TIGD5, DKK3, PRPF19, NEO1, PAXIP1, SACK1H, KIAA1549L, ZNF763, HAPLN3, ATP8B3, CACNB1, TET1, FBXO46, TRIM43, CHRNA4, KAT6A, RIC1, CDH17, WDR17, SPEG, HMGCS2, APOB, SIAE, CUL3, LHX6, ALKBH6, CACNA1E, CHD2, NOP14, TMCC2, NUFIP1, EPB41L4B, SPANXN2, RASGRF1, RBL1, BCAR1, ENTREP1, PGAM5, PLD6, TLE3, FHOD1, SLCO5A1, SLC7A7, WDR73, PPP1R9A, MAPK3, TH, ZNF729, ADGRA2, OR4M1, MCHR2, HEATR6, SLC30A8, PIBF1, RSPH14, KCNJ3, USP44, ACACA, MAEA, GPRIN3, POLR2F, ANKRD18B, ACY1, TESK2, MRPL18, NOBOX, TRUB2, PNN, ARMH2, TNS1, CDH5, MAGEE1, CDHR5, WDR62, ARMCX4, UTS2R, RABGAP1, OR51B5, CLASP1, FGD3, CACNA2D4, MMP28, NALCN, STON1-GTF2A1L, PAPLN, MAP2, PKN2, VANGL2, YTHDC2, MDN1, HEATR1, IRGQ, SIGLEC6, DNAH8, GLYR1, ACHE, ABI2, FIGN, TMX3, BEST4, RORA, TSHZ3, BIN3, MEPE, ARAP2, MSH3, HYAL2, IL40, SYT5, MLF1, FEZ2, ADD2, LIG1, GRN, TFEC, CDK13, SSC5D, A1BG, HMG20B, PER2, MYOM1, GIGYF2, MAP2K6, MIOX, TMC7, ARFGEF2, SUSD1, RADIL, ABR, ZNF133, NOS3, GSPT2, CYFIP2, PLAA, GPR132, ZSCAN10, ZNF132, CLIP2, PLS1, MYL12B, BASP1, IFNA17, NDFIP1, BIVM-ERCC5, FOXN1, ZNF391, ANGPT4, TRIM3, MAGEA3, EID3, CCDC116, TFIP11, ARFGAP2, PLXNB3, NAXD, AIFM2, TASP1, C1orf167, PLEKHH1, MCUR1, STAMBPL1, HNRNPR, SLC2A14, SMARCA4, PLK4, AP3B2, PWWP2A, CASZ1, PCDHB15, ZNF837, OR10T2, ZBTB11, ACOT6, ZNF407, DDC, DOP1B, UBR5, NADK, SLK, GAS6, KALRN, TNRC6A, TARM1, ZFR2, FILIP1L, SHISA7, SERPINF1, CDKN2AIP, TNK2, ELK3, CILP2, DOCK10, ADGRV1, SLC30A6, RAB17, MRTFA, NGEF, TTC17, VDAC2, CHRNA10, SLC13A4, FTHL17, TET2, NT5C1B, SNCA, PTPN23, NRG1, ATP11A, CDS1, LAMA1, PSD4, ZFC3H1, RAB6B, IER2, PPP1R16A, NPAS4, LONP2, NEK8, RNPEPL1, DST, NEB, MYLIP, BICRA, SDF4, KIF21B, VCPKMT, RRAGA, POLR3E, WDR4, GNPTAB, MIDEAS, OSBPL5, PPFIBP1, PDE4D, TRIM48, PAN3, ABCA13, PODN, SGO1, CD3G, HYDIN, BCL2L10, SIX3, MICAL3, REXO1, JAKMIP3, JPH2, CC2D1A, PFKFB3, ATXN1L, SAP30L, ZNF770, HCN4, KRTAP13-4, PIK3C2G, EPHA3, CYFIP1, CHD7, BCORL1, SBF1, ADRA2C, RNF43, ARSG, ITGA7, ZNF302, ZYG11A, TTI2, NGFR, ANAPC1, KIF26A, IFT38, OR6P1, STARD9, WWP1, ARFGAP3, AFF4, LIMA1, PRKD3, NYAP2, ITGB5, EPHB1, NDST2, MTSS2, GRK1, MOGS, LILRB3, FSIP2, GPSM1, KIF2A, SOX9, TMTC3, PXMP2, SSTR4, TNIK, TSHZ1, LCOR, ZNF484, ABCE1, L3MBTL3, NFKBIB, SEMA3C, ARHGAP22, CPT1C, CNTROB, SULF2, DDX3X, ARID4A, ZBTB7C, MDGA1, ERCC8, ASTN1, AWAT1, ULK4, UBE2E3, JMY, ZDHHC8, SLC30A5, B3GNT8, MAST4, PHF3, OAT, AFG2A, BRWD1, CES3, SECISBP2L, ZSCAN20, NOTCH2, C15orf40, CUX1, WDCP, DAGLA, INTS14, SDHA, ABCA7, FCRL2, ACTL9, TRNT1, PPP6R3, GGT1, NBEA, MAP2K7, COL27A1, PLXNA1, SLC35F1, ARID1A, SATB1, TUFM, NUP214, BAZ2A, MED30, GLB1L3, SNCAIP, SHANK2, TNMD, RHEBL1, PAFAH2, PIGO, ZHX2, UBASH3A, DHDDS, HELZ, HDAC7, LAYN, CDH2, GLB1, FCGBP, CPXM1, ASB3, VSIG10L, BAZ2B, THTPA, MROH2A, ADGRL3, GABRA5, KDELR3, EXO1, GABRE, PCDH10, TSC22D3, SYNE3, CMTM5, TNRC18, SNTG2, RNPC3, TTC28, ZMYM2, KIF2B, FXR2, ICA1, DDX60L, INSR, PGP, CEP170, SCLT1, SULF1, RPL22, CASTOR1, TGFBRAP1, ITK, EIF2AK3, S1PR5, CCDC81, XRN1, MYO1F, MFN2, SCMH1, SMC2, GRIK1, TMEM74, HBQ1, CHAT, PLEKHG1, IFNA16, MDFIC, SMARCAD1, ARHGEF6, RBM46, KCTD8, MUC17, NEUROG1, XPO6, ANK2, XRCC5, SCYL3, GFRA4, NAV1, CCKBR, TMPRSS11B, GCKR, KLHDC7A, TRIM13, OR9G9, ZNF549, ANKZF1, PLEKHH2, CNTRL, DIDO1, ZFTRAF1, LSS, CHGA, FTSJ3, SLC25A26, SPAG4, ZNF296, PZP, CCDC120, PATJ, ZNF703, GATA3, KIF1A, CAD, BTBD10, TOPBP1, DLGAP3, PHF12, PITPNC1, USP36, BRAF, EHBP1, LPCAT2, EGFLAM, ATRIP, FGL1, CADPS2, KCNE5, ARMC10, AGBL3, FZD2, FLT3LG, SDHC, PAQR9, GPER1, EP400, PEX6, SMUG1, POU3F2, TGS1, SMC4, TEKTL1, EYA4, TSPYL5, ACSS1, CACNA1C, STMN4, FZD9, ARHGEF26, BORCS6, ZBED4, MED25, CDH26, ARAP3, ANKRD31, XYLT2, APP, RTF1, OVGP1, ZNF804B, FLRT1, PPP1R15B, DLX6, CTNNB1, DVL2, OTOP1, KXD1, FCRLB, OR52A1, PML, RTL9, COL4A6, KCTD2, R3HDM2, APCDD1L, PTBP1, KCTD1, USP1, PER3, BCL2L12, PCM1, YLPM1, TTLL10, CDCA2, SDCCAG8, PRG4, ZNF48, USP40, RNF40, ADH1B, ATOSA, MLPH, HIF3A, OTOGL, GALNT16, UBR2, VPS13D, CFAP46, TRIM11, MGAM2, CCNF, NR2F2, VPS54, SKI, IFIT1, ERN2, NFATC1, PIN4, SELPLG, FAT2, ATP2C1, GAS2L3, FAM120A, CHADL, GPLD1, UBAP1, CDKN1C, NELL2, DNAH14, CDK14, PGBD1, EMC10, ZNF254, KRT10, CHST13, MTM1, ACTG1, NR4A3, TMEM132E, RFX3, NDST3, KRT73, FRMPD1, MEDAG, LTBP2, ATAD2, CHD9, LRRC74A, COMP, TAX1BP3, GNAS, PAX1, XIRP2, TIMELESS, APMAP, TAF1L, TRRAP, CYP7A1, FBRS, RBM33, AKAP12, ZNF142, SMYD5, FOXE1, ANKS3, PITX2, OSBPL8, CFAP221, BAIAP2L1, CRYBG3, VWA8, OR10G7, BABAM2, PCDHGB1, DES, AP5B1, NR1D1, PLEKHB2, SP140, WASF2, CNTN4, OR51E2, HIVEP1, TINF2, PI4KA, ZFAT, LRP1, CERS4, CEL, PLET1, MAN2B2, CNNM2, DCAF12L1, QTRT1, SF3A1, CAMTA2, GHR, MYH3, MEOX1, KIF13B, TPBG, FAT4, ENAH, RYR1, VWA3B, SEM1, DPP8, ZNF282, P2RY10, LMTK1, ETV3L, EVX1, CUZD1, OR10K2, SLCO3A1, CREBBP, CSF1, ABCA5, DCHS1, KRABD2, TPTE, FAM193A, MYH8, LMAN1, PCDH17, MIER2, YDJC, POLB, APLF, MACO1, ZCRB1, MIB2, CWH43, TMEM151A, SMG6, PPM1F, SGO2, CEACAM3, KIAA1210, KIF16B, TRMT10C, ADAMTS20, ZBTB8A, ADAMTSL4, TBX21, JMJD7-PLA2G4B, MTUS2, CFAP53, PUS10, CALU, ERRFI1, BMP8B, MTCL1, MICOS13, RNF24, CACNA1B, MAP1A, FN1, MLLT3, USP19, PTPN5, CDH20, PTPN7, ZC3H11A, PIK3CG, UBA52, SP3, SLC6A7, DMXL1, FSTL5, GLMP, PLXNA2, FBXW2, ACAA2, FRK, SLC15A4, COL7A1, HIP1, PKM, AMER2, EVI5, FBXW4, EPM2AIP1, ARHGEF18, IGFBP7, ATP8A2, TDRD15, GJB1, OTOL1, ATM, POLDIP3, GARIN2, FSCN1, TUT7, LRBA, NPR3, TSHZ2, GGPS1, RNF213, ZC3HC1, PI4KB, CC2D2B, SNAPC4, CEP162, IRAG2, MUC16, L3MBTL1, PALD1, PAK3, PFDN5, CRHR2, SHC2, LDHC, NCOA2, KCNB1, ZNF700, NRG3, GRIN3B, CCDC117, PPL, SEPTIN9, SOS1, LMBRD2, ATXN7L1, AEBP1, ATP4A, KCNV2, FNIP2, APOL2, RAP1GAP2, MARK3, ZNF558, ZBTB7A, PMEL, OR2G2, PLEKHA7, GFM2
